Paper: PMC11053119
Gene lists read by software from the paper's tables and supplementary files (Rummagene). Names were converted to human gene symbols, whatever the organism studied; row order is not kept.

Column: 41598_2024_60271_MOESM1_ESM.pdf-13-Genes
Genes (46): AKT3 ASXL1 AXL BCL11B BRIP1 CBL CDH2 CIC CRBN CRTC1 CSMD3 DDR2 DPYD DST EGFR EPHA7 ERBB3 ERBB4 ESR1 FANCA FANCC GDNF HNF1A IGF2R KAT6A KMT2A KMT2D LRP1B MLLT10 MMP2 MSH6 NFE2L2 NIN NLRP1 NOTCH1 NSD1 NSD2 PKHD1 PML ROS1 SGK1 SYNE1 TAF1L TGFBR2 THBS1 TP53

Column: 41598_2024_60271_MOESM1_ESM.pdf-14-RALGDS
Genes (15): BCL9 CBL ERBB4 JAK3 KDM6A LRP1B MALT1 MYH11 NPM1 RNF213 SOX11 STK11 SYNE1 TCF12 TRRAP

Column: 41598_2024_60271_MOESM2_ESM.xlsx-Table_S11A-Table_S11A_Top_100_genes_with_high_expression_levels_that_are_common_to_the_three_K-562_sublines
Genes (98): ACTB ACTG1 ANP32B ARF1 ATIC ATP1A1 ATP5MG BTF3 CALR CLIC1 CLTC EEF1A1 EEF1G EEF2 EIF1 EIF2S3 EIF3E EIF4A1 EIF5A ENO1 EWSR1 FTH1 FTL GAPDH H2AZ1 H3C2 HBE1 HBG1 HBG2 HBZ HDLBP HMGB2 HNRNPL HSP90AB1 HSP90B1 HSPD1 ID1 NPM1 PABPC1 PCBP2 PIM1 PPA1 PTMA RACK1 RPL10A RPL11 RPL12 RPL15 RPL18 RPL18A RPL19 RPL21 RPL23 RPL26 RPL27 RPL27A RPL28 RPL29 RPL3 RPL30 RPL35 RPL36 RPL37A RPL38 RPL4 RPL5 RPL6 RPL7 RPL7A RPLP0 RPLP2 RPS10 RPS11 RPS12 RPS13 RPS15 RPS16 RPS2 RPS21 RPS23 RPS25 RPS28 RPS3 RPS3A RPS4X RPS6 RPS8 SET SLC2A1 SNRPD1 SRP14 TPT1 TUBA1B TUBA1C TUBB UBE2L3 UQCRQ YWHAE

Column: 41598_2024_60271_MOESM2_ESM.xlsx-Table_S11B-Table_S11B_Down-regulated_genes_in_all_three_K-562_sublines
Genes (31): ANPEP CD34 CD38 CDH1 CPA3 CSF2RB GCSAML GPX1 H2BC14 H3C11 H3C3 H3C8 HBB ID1 IL1B ITGA2B MCTP2 MEST MFNG MTSS1 NID1 PLXNC1 PPP1R13B PRXL2A RAB37 SLFN11 SPINT2 TIMP3 TP53 UBE2C WAS

Column: 41598_2024_60271_MOESM2_ESM.xlsx-Table_S11C-Table_S11C_Up-regulated_genes_in_RCB0027
Genes (14): ARHGEF6 ASS1 CT45A5 DAB2 DHRS2 EPHB6 ID1 MLF1 PGR PRDM9 ROBO1 SYTL5 TENM1 TXNIP

Column: 41598_2024_60271_MOESM2_ESM.xlsx-Table_S11D-Table_S11D_Down-regulated_genes_in_RCB0027
Genes (9): AIF1L CA2 CPVL FRMD4A HDGFL3 ID1 LCP1 LIPH RELN

Column: 41598_2024_60271_MOESM2_ESM.xlsx-Table_S11E-Table_S11E_Up-regulated_genes_in_RCB1635
Genes (11): ARHGDIB CRYAB F8 ID1 MT1F MT1X PDGFA RGCC SNCA UTRN VENTX

Column: 41598_2024_60271_MOESM2_ESM.xlsx-Table_S11F-Table_S11F_Down-regulated_genes_in_RCB1635
Genes (9): CA1 ENAH ID1 KIF1A LONRF3 OR51B5 RCN1 TEX15 ZNF91

Column: 41598_2024_60271_MOESM2_ESM.xlsx-Table_S11G-Table_S11G_Up-regulated_genes_in_RCB18971
Genes (28): ACP5 ALDH1A2 BARX1 DOCK2 DSP ENC1 H1-5 H2AC16 HEPACAM2 ID1 KRT10 MS4A3 MS4A4A NEFH NPY1R OPTN PBX1 PIK3AP1 PLOD2 PLTP PROX1 PSMB9 RAB32 SDC2 SIMC1 SLC16A9 TAP1 TSPYL5

Column: 41598_2024_60271_MOESM2_ESM.xlsx-Table_S11H-Table_S11H_Down-regulated_genes_in_RCB1897
Genes (44): ANTXR2 APOL1 CASP4 CAV2 CD3D CD69 CFH COTL1 DNAJC12 DOCK11 ECE1 FAM171A1 FERMT3 FYN GAB1 GALNT1 GMFG HPRT1 ID1 IGFBP2 IGSF3 KRT19 MAGEB2 MBOAT2 NMU NPC2 P4HA1 PABIR2 PAK1 PFKFB4 PLP2 PRSS8 PTK2B RNF213 S100P SDC3 SLC4A1 SRGN STING1 TGM2 TMEM273 TTC7B TUBB1 YPEL3

Column: 41598_2024_60271_MOESM2_ESM.xlsx-Table_S11I-Table_S11I_Gene_expression_at_9q34_1
Genes (15): ABL1 AIF1L ASS1 EXOSC2 FAM78A FIBCD1 FUBP3 ID1 LAMC3 NUP214 PLPP7 POMT1 PRDM12 PRRC2B QRFP

Column: 41598_2024_60271_MOESM2_ESM.xlsx-Table_S11J-Table_S11J_Gene_expressin_at_22q11_2
Genes (83): ADA2 AIFM3 ARVCF ATP6V1E1 BCL2L13 BCR BID C22orf39 CCDC116 CCT8L2 CDC45 CECR2 CLDN5 CLTCL1 COMT CRKL DCAF5 DGCR2 DGCR6 DGCR6L DGCR8 ESS2 GAB4 GGTLC2 GNAZ GNB1L GSC2 HDHD5 HIC2 HIRA ID1 IGLL5 IL17RA KLHL22 LZTR1 MAPK1 MED15 MICAL3 MRPL40 OR11H1 P2RX6 PEX26 PI4KA POTEH PPIL2 PPM1F PRAME PRODH RAB36 RANBP1 RIMBP3 RIMBP3B RIMBP3C RSPH14 RTL10 RTN4R SCARF2 SDF2L1 SERPIND1 SLC25A1 SLC25A18 SLC7A4 SNAP29 TANGO2 TBX1 THAP7 TMEM121B TMEM191B TOP3B TRMT2A TUBA8 TXNRD2 UBE2L3 UFD1 USP18 VPREB1 XKR3 YDJC YPEL1 ZDHHC8 ZNF280A ZNF280B ZNF74

Column: 41598_2024_60271_MOESM2_ESM.xlsx-Table_S11K-Table_S11K_Expression_of_HLA_genes
Genes (19): HFE HLA-A HLA-B HLA-C HLA-DMA HLA-DMB HLA-DOA HLA-DOB HLA-DPA1 HLA-DPB1 HLA-DQA1 HLA-DQA2 HLA-DQB2 HLA-DRA HLA-DRB1 HLA-E HLA-F HLA-G ID1
